Paper: PMC8878768
Source: Rummagene, which extracts columns of genes from supplementary tables. Genes are given as human symbols even where the study used another organism, and not in the table's order.

Column: viruses-14-00182.nxml--Protein_Abreviation
Caption: interactions (8 for BTV8-NS4 and 3 for BTV27-NS4) corresponding to 9 distinct cellular proteins (**Table 1**)  Summary of data from the Y2H screens. The table summarizes the number of interactions (hits) and cellular interactors that have been identified in our Y2H screens using BTV8 and BTV27-NS4 proteins as baitsWTAPPAWRKANSL2AATFKIF12MAPK7BRD2LUC7LCCHCR1Total hitsTotal interactors
Genes (9): BRD2, WTAP, MAPK7, KANSL2, CCHCR1, AATF, KIF12, PAWR, LUC7L
